Paper: PMC9208458
Source: Rummagene, which extracts columns of genes from supplementary tables. Genes are given as human symbols even where the study used another organism, and not in the table's order.

Column: KBIE_13_2045831.nxml--Gene
Caption: with GAPDH and U6 as the housekeeping genes [29]. Primer sequences were referred in **Table 2**  Primers for qRT-PCRmiR-874-3pLINC00922USP43GDPD5MYRFPARP14SATB2RASGEF1ARNF43KCNC3CDH11U6GAPDH
Genes (10): GAPDH CDH11 RNF43 KCNC3 RASGEF1A USP43 SATB2 MYRF PARP14 GDPD5
